Paper: PMC10010308
Source: Rummagene, which extracts columns of genes from supplementary tables. Genes are given as human symbols even where the study used another organism, and not in the table's order.

Column: crc-21-0139-s03.xlsx-MeT_vs_Veh_DE_genes-gene_id
Caption: by DHT in a directionally consistent manner, albeit to a lesser degree (Fig. 1G; **Supplementary Dataset S2**)  Supplementary RNA-seq data analysis  Click here for additional data file
Genes (1156): A1BG, ABCA12, ABCC1, ABCC4, ABCG1, ABHD2, ABTB1, ACACB, ACAD8, ACD, ACKR3, ACOX3, ACP2, ACP3, ACSL3, ACSM1, ACTA2, ACTRT3, ADAM22, ADAM7, ADAT2, ADCY1, ADCY3, ADGRB2, ADPRM, AFF3, AFG2A, AGR2, AIDA, AJUBA, AKAP12, ALDH1A3, ALG10, ALG10B, ALOXE3, AMACR, AMER1, ANG, ANGPT2, ANK1, ANKH, ANKRD37, ANLN, ANO7, ANP32E, ANTXR1, APCDD1, APLN, APOBEC3B, APP, APPBP2, ARF4, ARFGAP3, ARHGAP11A, ARHGAP19, ARHGEF39, ARID5B, ARL6IP6, ARMC12, ARRDC1, ASF1B, ASPHD2, ASPM, ASPNAT, ASRGL1, ATAD2, ATAD5, ATG101, ATG16L2, ATOSB, ATP11A, ATP1A1, ATP1B1, AUNIP, AURKA, AURKB, AUTS2, AZGP1, B2M, B3GALT4, B4GALT6, BAHCC1, BAIAP2, BARD1, BCAP29, BCHE, BCL2, BCL2L12, BEND3, BEST1, BHLHA15, BIRC5, BLM, BMPR1A, BMPR1B, BMX, BORA, BRCA1, BRCA2, BRDT, BRI3BP, BRIP1, BRME1, BTG2, BTG3, BUB1, BUB1B, C14orf132, C17orf107, C18orf54, C1QL1, C1QTNF6, C1orf122, C1orf21, C20orf204, C21orf58, C2orf76, C4orf46, C5orf34, C9orf152, C9orf40, CA12, CABLES2, CAD, CADM2, CADPS2, CAMK2B, CAMK2D, CAMK2N1, CAP2, CAPZB, CARMIL1, CARTPT, CASP8AP2, CBLL1, CBLN2, CBX2, CBX5, CCDC14, CCDC141, CCDC15, CCDC150, CCDC18, CCDC34, CCNA2, CCNB1, CCNB2, CCNE1, CCNE2, CCNF, CCP110, CCPG1, CCSAP, CDC14A, CDC14B, CDC20, CDC25A, CDC25B, CDC25C, CDC45, CDC6, CDC7, CDCA2, CDCA3, CDCA4, CDCA5, CDCA7, CDCA7L, CDCA8, CDH15, CDH24, CDH26, CDK1, CDK2, CDKN1C, CDKN2C, CDKN3, CDT1, CDYL2, CEL, CENPA, CENPE, CENPF, CENPH, CENPI, CENPK, CENPL, CENPM, CENPN, CENPO, CENPP, CENPQ, CENPU, CEP128, CEP135, CEP152, CEP295, CEP55, CEP57, CEP57L1, CEP68, CEP72, CEP78, CEP85, CEP97, CERS1, CFAP20DC, CFAP418, CHAC2, CHAF1A, CHAF1B, CHEK1, CHEK2, CHML, CHPF, CHRNA2, CHRNA5, CHRNB1, CHTF18, CIMAP1B, CIP2A, CIT, CKAP2, CKAP2L, CKS1B, CKS2, CLDN8, CLSPN, CNIH2, CNKSR2, CNN2, COL5A2, COLEC12, COPG1, CORO1B, CORO2A, COXFA4L2, CPAP, CPEB3, CRACD, CRACR2B, CREB3, CREB3L4, CRISPLD2, CRLS1, CSE1L, CSGALNACT1, CSPG5, CTBP1, CTDSPL2, CYP2E1, CYP2U1, CYRIA, CYTH1, DAPK3, DBF4, DBF4B, DBI, DCK, DCLRE1B, DDAH2, DDB2, DDC, DDIAS, DDX11, DEFB132, DEK, DENND5B, DEPDC1, DEPDC1B, DERL2, DFFB, DGKA, DGKH, DHCR24, DHFR, DIAPH3, DIPK1A, DLGAP5, DMBX1, DNA2, DNAJB9, DNAJC10, DNAJC3, DNAJC9, DNALI1, DNMT1, DNMT3B, DOC2A, DOCK8, DOK3, DOK4, DONSON, DORIP1, DPF1, DPYSL2, DPYSL5, DSCC1, DSE, DSEL, DSN1, DST, DTL, DTYMK, DUSP1, DUSP9, E2F1, E2F2, E2F3, E2F7, E2F8, EAF2, ECI2, ECT2, EDEM2, EDN2, EGLN3, ELL2, ELOVL2, ELOVL5, ELOVL6, ELOVL7, EME1, EML1, EML5, EMP2, ENO2, ENPP1, ENTREP1, EPB41L2, EPOP, EPS8, EPS8L1, ERBIN, ERCC6L, ERI1, ERLEC1, ERN1, ERRFI1, ESCO2, ESPL1, ESPN, EVA1B, EVA1C, EXO1, EXOSC2, EXOSC8, EXPH5, EZH2, F5, FAM107B, FAM110C, FAM161A, FAM177A1, FAM184A, FAM81A, FAM86B1, FANCA, FANCB, FANCC, FANCD2, FANCE, FANCG, FANCI, FANCM, FAS, FAXDC2, FBXO5, FCHSD1, FEN1, FERMT1, FERMT2, FGD1, FGD4, FHIT, FHOD3, FICD, FIGNL1, FIRRM, FKBP5, FLT4, FMNL3, FN1, FN3KRP, FOXD4, FOXM1, FOXN4, FRK, FRMPD2, FXYD3, FYRD1, FZD5, G2E3, GADD45G, GALK2, GAS2L3, GASK1B, GCNT2, GDF15, GEMIN4, GEN1, GFM1, GFPT1, GINS1, GINS2, GINS3, GINS4, GJC1, GLDC, GLI3, GLMP, GLS2, GLUD1, GMNN, GMPPA, GNMT, GPATCH11, GPSM2, GREB1, GRID2IP, GSN, GSTCD, GTF2E2, GTSE1, H1-0, H1-4, H2AC6, H2AX, H2BC21, H2BC5, H3C4, H3C6, H4C8, HASPIN, HAUS1, HAUS3, HAUS5, HAUS6, HAUS7, HAUS8, HEBP2, HELLS, HERC3, HERC5, HERPUD1, HES2, HES6, HEY1, HHIPL2, HID1, HJURP, HLA-DMA, HLF, HLTF, HM13, HMGB2, HMGCS1, HMGCS2, HMGXB3, HMMR, HNRNPU, HPGD, HROB, HS3ST1, HSD17B11, HSPA4L, HSPG2, ID2, IER5, IGBP1, IGF1R, IL10RB, IL17RB, IL1RAP, IL1RN, IL36RN, INCENP, INPP4B, IQCC, IQGAP3, IRX5, ISG20, ITIH4, ITPKC, JDP2, KANK1, KANK2, KAZN, KCNG3, KCNH2, KCNK5, KCNMA1, KCNQ4, KCNRG, KDELR3, KHDRBS3, KHK, KIAA0513, KIF11, KIF14, KIF15, KIF18A, KIF18B, KIF20A, KIF20B, KIF23, KIF24, KIF2C, KIF4A, KIFC1, KLF10, KLF11, KLF4, KLF5, KLHL11, KLK2, KLK3, KNL1, KNSTRN, KNTC1, KPNA2, KRT18, KRT19, KRT8, KSR2, LAMA1, LAT2, LBR, LGI2, LIFR, LIG1, LIMD2, LIN54, LIN7B, LIN9, LMNB1, LMNB2, LONRF1, LPAR3, LPCAT4, LRCH1, LRFN2, LRIG1, LRIG3, LRP4, LRR1, LRRC20, LRRC45, LRRCC1, LRRFIP2, LRRN1, LSM2, LTB4R2, LUZP2, LYAR, MAD2L1, MAF, MANEA, MAP1A, MAP2K6, MAP3K20, MAP3K8, MAP7D1, MAP9, MAPK11, MAPRE2, MASTL, MBOAT2, MCM10, MCM2, MCM3, MCM4, MCM5, MCM6, MCM7, MCM8, MCMBP, MDC1, MDN1, MEAF6, MELK, MERTK, MESP1, MEX3A, MEX3D, MFHAS1, MGME1, MIA3, MICAL1, MIS18A, MKI67, MKLN1, MLPH, MMP16, MMS22L, MND1, MNMIP1, MNS1, MPC2, MRE11, MREG, MSH6, MT2A, MTBP, MTFR2, MTHFD1L, MTHFD2, MTMR11, MTMR9, MTOR, MVP, MXD3, MYB, MYBL1, MYBL2, MYBPC1, MYC, MYCL, MYL9, MYNN, MYO19, NAMPT, NANP, NANS, NASP, NAT1, NAV3, NCAPD2, NCAPD3, NCAPG, NCAPG2, NCAPH, NCAPH2, NCOA7, NDC1, NDC80, NDE1, NDFIP2, NDRG1, NEDD1, NEIL3, NEK2, NEMP1, NET1, NETO2, NEU1, NEURL1B, NHERF2, NHSL1, NINL, NKD1, NKPD1, NLRC5, NNMT, NOC3L, NOTCH1, NOVA1, NPPC, NR1D1, NR2C2AP, NR4A1, NRARP, NRGN, NRM, NSD2, NT5C3A, NTNG1, NUAK2, NUCB2, NUDT9, NUF2, NUP107, NUP155, NUP160, NUP205, NUP35, NUP62CL, NUP85, NUSAP1, NWD1, OAS3, OAZ3, OBI1, ODAM, ODC1, OIP5, OPTN, ORAI3, ORC1, ORC6, ORM1, ORM2, OSBPL3, OSGEPL1, OSMR, OTUD7B, OTULINL, OXTR, PACS1, PAG1, PAK1IP1, PAQR6, PARP2, PARPBP, PARVA, PAX1, PBK, PBX1, PBX4, PCDH1, PCDH11Y, PCLAF, PCNA, PCTP, PDE4A, PDSS1, PER2, PEX10, PFAS, PGC, PGM3, PHF1, PHTF2, PIAS1, PIF1, PIGW, PIK3R3, PIMREG, PKIB, PKMYT1, PKP4, PLCH1, PLEKHA7, PLK1, PLK2, PLK3, PLK4, PLPP1, PLPP5, PLPP6, PLS1, PLXDC2, PLXNA3, PMAIP1, PMEPA1, PNMA1, POC1A, PODXL, POGLUT2, POLA1, POLA2, POLD1, POLD3, POLD4, POLE2, POLE3, POLH, POLQ, POLR1E, POLR1G, POLR3G, PPARGC1B, PPFIBP2, PPM1A, PPP1R14C, PPP2R5B, PRC1, PRELID3A, PRIM1, PRIM2, PRKCA, PRKCH, PRKD1, PRKD3, PRKDC, PRKX, PROSER2, PRPF4, PRR11, PRSS16, PRSS53, PSAT1, PSCA, PSIP1, PSMC3IP, PSRC1, PTCRA, PTGER4, PTPN21, PTPRCAP, PTPRM, PTPRN2, PTTG1, PUS7, QSER1, RAB27A, RAB4A, RABAC1, RABEP2, RACGAP1, RAD1, RAD18, RAD21, RAD51, RAD51AP1, RAD51C, RAD54L, RADIL, RAI14, RANBP1, RAP1GAP, RASD1, RASSF5, RBBP8, RBL1, RBMX, RCC1, RCC2, RCCD1, RDH12, RDM1, RECQL4, REEP4, RELB, RELL1, RELL2, RELT, REP15, RETREG1, RFC2, RFC3, RFC4, RFC5, RFLNB, RFWD3, RGS16, RGS3, RHBDF1, RHOU, RIF1, RIMS4, RIN2, RMI1, RMI2, RNASE4, RNASEH2A, RNF185, RNF43, RPA1, RPA2, RPL36A, RPP25, RPS6KA5, RRAS, RRBP1, RRM1, RRM2, RTKN2, RTTN, RUMY1, RUMY2, RUMY4, RUNX1, RUNX2, RWDD2A, S100P, S1PR3, SACK1D, SACK1E, SAPCD2, SASH1, SASS6, SAT1, SCAP, SCARA3, SCLT1, SCML2, SCNN1G, SDC4, SEC11C, SEC14L2, SEC24D, SEC61B, SEC61G, SELENOM, SELENOP, SELENOS, SERINC2, SERP1, SERPINB8, SERPINI1, SERTAD1, SFR1, SFTPA2, SGK1, SGO1, SGO2, SH2D3A, SH3BP1, SHCBP1, SHMT1, SIX1, SKA1, SKA3, SKP2, SLA2, SLC10A7, SLC15A2, SLC16A10, SLC16A6, SLC22A1, SLC22A23, SLC25A19, SLC25A20, SLC27A2, SLC29A1, SLC2A12, SLC2A3, SLC31A2, SLC35F2, SLC35G1, SLC38A4, SLC39A7, SLC39A8, SLC41A1, SLC44A1, SLC45A1, SLC45A3, SLC50A1, SLC5A3, SLC6A6, SLC7A2, SLC7A5, SLCO5A1, SLF1, SLF2, SLITRK3, SLITRK6, SMAP1, SMC1A, SMC2, SMC4, SMC6, SMIM14, SMPD2, SMS, SMYD2, SNAI2, SNAPC4, SNCG, SNX16, SNX25, SOBP, SOCS2, SORBS2, SORD, SORL1, SOX8, SP4, SPAG5, SPATA18, SPATA33, SPC24, SPC25, SPDEF, SPDL1, SPIN4, SPOCK1, SPRY1, SPRY4, SPTB, SPTBN4, SPTLC3, SRCIN1, SRP19, SSR2, SSR3, SSTR5, ST6GALNAC1, ST7, STARD10, STARD9, STC2, STEAP4, STIL, STON2, STRIP2, STUM, STXBP5L, SUV39H1, SUV39H2, SWT1, SYBU, SYCE2, SYNJ1, SYP, SYVN1, TACC3, TACSTD2, TAF4B, TAF5, TARBP1, TARP, TBC1D1, TBC1D31, TBC1D8, TBX15, TCEAL3, TCF19, TCOF1, TEAD4, TECPR1, TEDC1, TEDC2, TELO2, TERT, TEX30, TFAM, TFAP4, TFDP1, TFPT, TG, TGM3, THBS1, TICRR, TIMELESS, TIPARP, TIPIN, TK1, TLL1, TLN2, TMCC3, TMED9, TMEM107, TMEM121B, TMEM125, TMEM150A, TMEM198, TMEM201, TMEM237, TMEM51, TMEM79, TMEM92, TMEM97, TMOD2, TMPO, TMPRSS2, TMT1A, TNFAIP3, TNFRSF10B, TNFRSF19, TNFRSF21, TNNT1, TNS4, TONSL, TOP2A, TOPBP1, TP53, TP53I11, TPD52, TPM1, TPX2, TRADD, TRAIP, TRERF1, TRIM52, TRIM59, TRIP13, TRNP1, TROAP, TRPM4, TRPV1, TSC22D1, TSKU, TSPYL2, TTC39A, TTF2, TTK, TTN, TUBA1B, TUBA3D, TUBA3E, TUBB, TUBGCP3, TUT7, TYMP, TYMS, UACA, UAP1, UBE2C, UBE2T, UGT2B11, UGT2B15, UGT2B17, UGT2B28, UHRF1, UNG, URB2, USP1, VASH2, VLDLR, VPS26B, VPS9D1, VRK1, WASHC3, WDHD1, WDR62, WDR76, WDR90, WEE1, WFS1, WIPI1, WLS, WNT10B, WNT7B, WRAP53, WWTR1, XRCC2, XRCC3, YEATS4, YIPF1, YWHAH, ZBTB24, ZC3HAV1L, ZFAND2A, ZFP36L2, ZG16B, ZGRF1, ZIK1, ZMYM1, ZNF100, ZNF107, ZNF124, ZNF136, ZNF18, ZNF273, ZNF350, ZNF367, ZNF385B, ZNF395, ZNF43, ZNF519, ZNF530, ZNF551, ZNF670, ZNF695, ZNF704, ZNF726, ZNF738, ZNF850, ZNF93, ZNG1A, ZPLD1, ZWILCH, ZWINT, ZYX

Column: crc-21-0139-s03.xlsx-DHT_vs_Veh_DE_genes-gene_id; crc-21-0139-s03.xlsx-DHT_DE_genes_compared_with_MeT-DHT_vs_Vehicle_DE_genes
Caption: by DHT in a directionally consistent manner, albeit to a lesser degree (Fig. 1G; **Supplementary Dataset S2**)  Supplementary RNA-seq data analysis  Click here for additional data file
Genes (276): ACSL3, ADAM7, ADGRB2, AFF3, AKAP12, AMACR, ANLN, ANO7, ANTXR1, ARHGAP11A, ARHGEF39, ARMC12, ASF1B, ASPM, ATAD5, AUNIP, AURKA, AURKB, B3GALT4, BCHE, BCL2, BEST1, BLM, BORA, BRCA1, BRCA2, BRDT, BRIP1, BUB1, BUB1B, C18orf54, C21orf58, C4orf46, C5orf34, CADPS2, CAMK2N1, CCDC141, CCDC150, CCNA2, CCNB2, CCNE2, CCNF, CDC20, CDC25C, CDC45, CDC6, CDC7, CDCA2, CDCA3, CDCA4, CDCA5, CDCA7L, CDCA8, CDK1, CDKN2C, CDT1, CENPA, CENPE, CENPF, CENPI, CENPK, CENPQ, CENPU, CEP128, CEP55, CEP78, CHAF1A, CHRNA2, CIT, CKAP2L, CLSPN, CNIH2, CSGALNACT1, DDB2, DEPDC1, DEPDC1B, DIAPH3, DLGAP5, DMBX1, DNA2, DOCK8, DTL, E2F1, E2F2, E2F7, E2F8, ELOVL2, EME1, ENTREP1, EPS8L1, ESCO2, ESPL1, EXO1, F5, FAM81A, FANCB, FANCD2, FANCI, FBXO5, FEN1, FIGNL1, FIRRM, FKBP5, FLT4, GINS1, GINS2, GINS4, GNMT, GPSM2, GSTCD, GTSE1, H1-4, H2AX, HASPIN, HAUS8, HELLS, HJURP, HMGB2, HMMR, HPGD, HROB, INPP4B, KCNG3, KIF11, KIF14, KIF15, KIF18A, KIF18B, KIF20A, KIF20B, KIF23, KIF24, KIF2C, KIFC1, KNL1, KNTC1, KRT8, LAT2, LEF1, LGI2, LIN9, LMNB1, MAF, MCM10, MCM2, MCM3, MCM4, MCM5, MCM7, MELK, MICAL1, MKI67, MMS22L, MND1, MNMIP1, MNS1, MTBP, MTFR2, MYBL1, MYBL2, MYBPC1, MYL9, NAV3, NCAPG, NCAPH, NDC80, NDRG1, NEIL3, NEK2, NEMP1, NPPC, NRM, NUF2, NUSAP1, OIP5, ORC1, ORC6, ORM1, ORM2, PAQR6, PARPBP, PBK, PCNA, PGC, PKMYT1, PLCH1, PLK1, PLK4, POLA2, POLD3, POLE2, POLQ, PRC1, PRIM1, PRKCA, PSMC3IP, PSRC1, RACGAP1, RAD51, RAD51AP1, RAD54L, RBL1, RDM1, RECQL4, REP15, RFC3, RFC4, RFC5, RIN2, RRM2, RTKN2, RTTN, RUMY1, RUMY2, SACK1D, SACK1E, SCARA3, SGO1, SGO2, SHCBP1, SKA1, SKA3, SLC22A1, SLC2A3, SLC38A4, SLC41A1, SLITRK3, SMC4, SMS, SNCG, SOCS2, SPAG5, SPC24, SPC25, SPOCK1, SPTB, ST6GALNAC1, STEAP4, TARP, TCF19, TCOF1, TERT, TG, TGM3, TICRR, TK1, TLL1, TMEM92, TMPO, TMPRSS2, TNS4, TONSL, TOP2A, TPX2, TRAIP, TTK, TTN, TUBA3D, TUBA3E, TYMS, UBE2C, UGT2B11, UGT2B15, UGT2B28, UHRF1, WDHD1, WDR62, WDR76, WIPI1, WWTR1, XRCC2, ZGRF1, ZNF367, ZNF519, ZNF726, ZNG1A

Column: crc-21-0139-s03.xlsx-MeT_vs_DHT_DE_genes-gene_id
Caption: by DHT in a directionally consistent manner, albeit to a lesser degree (Fig. 1G; **Supplementary Dataset S2**)  Supplementary RNA-seq data analysis  Click here for additional data file
Genes (425): ABCA12, ABTB1, ACAD8, ACKR3, ACSL3, ACTA2, ACTRT3, ADCY1, ADGRB2, AKAP12, ANG, ANGPT2, ANKRD37, ANLN, APPBP2, ARHGAP11A, ARHGEF39, ASF1B, ASPM, ATAD5, AUNIP, AURKA, AURKB, AUTS2, B3GALT4, BARD1, BCHE, BEND3, BEST1, BLM, BMX, BRCA1, BRCA2, BRIP1, BRME1, BUB1, BUB1B, C18orf54, C21orf58, C4orf46, C5orf34, C9orf40, CAMK2N1, CAP2, CARMIL1, CBLL1, CCDC141, CCDC150, CCDC18, CCNA2, CCNB2, CCNE1, CCNE2, CCNF, CDC20, CDC25C, CDC45, CDC6, CDC7, CDCA2, CDCA3, CDCA4, CDCA5, CDCA7, CDCA7L, CDCA8, CDH26, CDK1, CDKN1C, CDT1, CENPA, CENPE, CENPF, CENPI, CENPK, CENPL, CENPU, CEP152, CEP55, CEP72, CHAC2, CHAF1A, CHEK1, CHEK2, CHRNA5, CHRNB1, CIP2A, CIT, CKAP2L, CKS2, CLCN2, CLSPN, COL5A2, COXFA4L2, CPAP, CRISPLD2, CSGALNACT1, CTBP1, CYP2U1, DBF4, DBF4B, DCLRE1B, DDIAS, DEPDC1, DEPDC1B, DGKH, DIPK1A, DLGAP5, DMBX1, DNA2, DNAJB9, DNMT1, DONSON, DSCC1, DTL, E2F1, E2F2, E2F7, E2F8, EAF2, ELOVL2, EME1, ENTREP1, EPS8L1, ERCC6L, ERRFI1, ESCO2, ESPL1, EVA1B, EXO1, EZH2, FANCA, FANCB, FANCI, FBXO5, FEN1, FERMT1, FGD4, FICD, FIGNL1, FKBP5, FMNL3, FOXN4, FRMPD2, GADD45G, GAS2L3, GASK1B, GEMIN4, GEN1, GINS1, GINS2, GINS4, GJC1, GLS2, GNMT, GPR157, GPSM2, GTSE1, H1-4, H2AX, HASPIN, HAUS8, HELLS, HHIPL2, HJURP, HLF, HMGCS2, HMMR, HROB, HS3ST1, ID2, IER5, IL17RB, IL1RN, IL36RN, INCENP, IQGAP3, KAZN, KCNK5, KIF11, KIF14, KIF15, KIF18A, KIF18B, KIF20A, KIF20B, KIF23, KIF24, KIF2C, KIF4A, KIFC1, KLHL11, KNL1, KNTC1, KRT18, KRT8, KSR2, LAMA1, LGI2, LIFR, LIN9, LMNB1, LONRF1, LPCAT4, LRIG3, LRRC45, LRRN1, LYAR, MAD2L1, MAF, MAP3K20, MCM10, MCM2, MCM3, MCM4, MCM5, MCM6, MCM7, MDC1, MELK, MERTK, MGME1, MICAL1, MKI67, MMP16, MMS22L, MND1, MNMIP1, MNS1, MTBP, MTFR2, MYB, MYBL1, MYBL2, MYC, MYL9, NAT1, NAV3, NCAPD3, NCAPG, NCAPH, NDC1, NDC80, NDRG1, NEIL3, NEK2, NEMP1, NINL, NPPC, NR4A1, NUAK2, NUF2, NUSAP1, OAS3, ODC1, OIP5, OPTN, ORC1, ORC6, ORM1, ORM2, OSBPL3, OTULINL, PACS1, PAG1, PAK1IP1, PARPBP, PCDH1, PCNA, PIAS1, PIF1, PIMREG, PKMYT1, PLK1, PLK3, PLK4, PLPP1, PMAIP1, PODXL, POLA2, POLE2, POLQ, POLR1E, PPARGC1B, PPP1R14C, PRC1, PRIM1, PSMC3IP, PSRC1, PTCRA, PTGER4, PTPN21, PTPRN2, QRICH2, RACGAP1, RAD51, RAD51AP1, RAD54L, RADIL, RAP1GAP, RASD1, RBL1, RCC1, RECQL4, RELT, REP15, RFC3, RFC5, RFWD3, RHOU, RMI2, RNASE4, RNASEH2A, RPP25, RRM2, RUMY1, RUMY2, RUMY4, RUNX1, S100P, S1PR3, SACK1D, SACK1E, SASS6, SAT1, SCARA3, SCML2, SCNN1G, SEC14L2, SFTPA2, SGK1, SGO1, SGO2, SHCBP1, SKA1, SKA3, SKP2, SLA2, SLC10A7, SLC16A10, SLC16A6, SLC25A19, SLC27A2, SLC29A1, SLC2A3, SLC41A1, SLC6A6, SLC7A2, SLITRK3, SLITRK6, SMC4, SMS, SNAI2, SNX25, SOBP, SOCS2, SORBS2, SOX8, SP4, SPC24, SPC25, SPDEF, SPIN4, SPRY1, SPTB, SSTR5, STARD9, STEAP4, STIL, STON2, TAF4B, TBC1D1, TBX15, TCF19, TCOF1, TERT, TG, TGM3, THBS1, TICRR, TIPARP, TK1, TLL1, TMCC3, TMEM121B, TMPO, TNFAIP3, TNS4, TONSL, TOP2A, TP53, TPX2, TRAIP, TRIM59, TRIP13, TRNP1, TSC22D1, TSKU, TTK, TTN, TUBA3D, TYMS, UBE2C, UBE2T, UGT2B11, UGT2B28, UHRF1, VLDLR, WDHD1, WDR62, WDR76, WEE1, WIPI1, WNT10B, WNT7B, XRCC2, ZBTB24, ZC3HAV1L, ZGRF1, ZNF273, ZNF367, ZNF385B, ZNF396, ZNF530, ZNF695

Column: crc-21-0139-s02.xlsx-Shared_genes-gene_name; crc-21-0139-s02.xlsx-Shared_pathways-Gene_list
Caption: almost all AR-DHT binding sites shared with AR-MeT binding sites (Fig. 1D and E; **Supplementary Dataset S1**)  Supplementary ChIP-seq data analysis  Click here for additional data file
Genes (1298): AADAT, AAMP, ABCA10, ABCB5, ABHD11, ABHD2, ABL1, ACACA, ACAD8, ACADL, ACADVL, ACBD6, ACMSD, ACOT6, ACSL5, ACSM1, ACSM2B, ACTL6A, ACTR3, ACTR3C, ADAM2, ADAM7, ADAM9, ADAMDEC1, ADAMTS15, ADAMTS8, ADAMTSL3, ADARB1, ADGRG6, ADI1, ADIG, ADIPOR2, ADPGK, ADRB2, AFF3, AFG2B, AHCY, AHNAK, AKAP12, AKAP13, AKAP5, AKAP7, AKR1B1, AKR1D1, ALAS2, ALDH1A3, ALDH1L1, ALDH3A2, ALG14, ALG8, ALOX12B, ALOX15B, ALOXE3, AMZ2, ANAPC1, ANAPC16, ANGPT2, ANGPT4, ANGPTL3, ANK3, ANKFY1, ANKIB1, ANKK1, ANKRD13B, ANKRD16, ANKRD29, ANKRD37, ANKRD44, ANPEP, ANTXR2, ANXA8, ANXA8L1, AP1G2, APBB2, APEX2, APIP, APLP2, APP, ARFIP1, ARG1, ARHGAP26, ARHGAP40, ARHGEF26, ARID4B, ARIH2, ARMC12, ARPC4, ARSG, ASAH1, ASB13, ASB9, ASCC1, ASCL4, ASIP, ATAD2, ATG10, ATG7, ATL3, ATOH8, ATOSA, ATP11B, ATP1A2, ATP1A4, ATP6V0E1, ATP6V1G1, ATXN3, ATXN7L1, AUH, AUTS2, AZGP1, B3GALNT1, B3GAT3, B4GALNT3, B4GALT1, BAG5, BATF, BBS4, BCAN, BCAP29, BCAS1, BCL2L1, BCL6, BEND7, BFAR, BIRC2, BIRC3, BIRC7, BMP6, BNIP2, BNIP5, BORCS6, BRPF1, C16orf54, C17orf67, C18orf54, C1orf116, C1orf21, C2CD2, C2orf76, C3orf52, C5orf15, C5orf46, C6orf52, C9orf72, CA1, CA12, CAB39L, CALU, CAMK1, CAMK1G, CAMKK2, CAMP, CAPZA1, CARTPT, CASP2, CATIP, CBFA2T2, CBLL1, CCDC106, CCDC116, CCDC136, CCDC141, CCDC158, CCDC181, CCDC186, CCDC28B, CCDC34, CCDC40, CCDC77, CCDC85C, CCDC91, CCDC9B, CCN1, CCN6, CD164L2, CD1D, CD247, CD27, CD300LF, CD34, CDC14B, CDC25A, CDC37L1, CDC42BPA, CDC73, CDH2, CDK14, CDK2AP1, CDK5RAP3, CDYL, CEBPD, CEL, CEP120, CEP170, CEP192, CEP350, CEP44, CEP95, CER1, CFAP69, CHCHD5, CHCT1, CHD6, CHKA, CHMP1B, CHN2, CHRM5, CHRNA1, CHRNA2, CKB, CLDN12, CLDN14, CLDN3, CLDN7, CLK3, CLXN, CMSS1, CNIH3, CNOT8, CNTN3, CNTN4, CNTNAP5, COA8, COBLL1, COG1, COL10A1, COL18A1, COL26A1, COLGALT2, CORO2A, CORO6, COX18, COX4I2, COXFA4L2, COXFA4L3, CPA1, CPA5, CPAMD8, CPSF2, CPSF4L, CPSF7, CPT1A, CRAMP1, CREB3L2, CREBRF, CREG1, CRIM1, CRISP1, CRISP2, CRTC1, CSAD, CSGALNACT1, CSH2, CTDNEP1, CTNNAL1, CTTN, CTU1, CUX2, CXCL1, CXCL14, CYB5A, CYP3A4, CYP3A43, CYP4F22, CYP7A1, DAGLA, DAND5, DAPL1, DARS1, DBI, DCAF1, DCDC2B, DDAH1, DDC, DDIT4, DDX25, DDX5, DECR1, DEFA1, DEFA1B, DEFA3, DEFA5, DEGS1, DEPDC1, DEPP1, DES, DESI2, DGAT2, DGKA, DGKE, DHFR, DHX35, DIDO1, DISP1, DISP2, DLG2, DLG5, DLX1, DLX2, DLX5, DMPK, DMRTA1, DMWD, DNAAF2, DNAH5, DNAJB13, DNAJB14, DNAJB9, DNAL1, DNM1L, DNPEP, DOCK4, DPH6, DPP4, DRC3, DSC3, DSE, DSG4, DUOX1, DUOX2, DUOXA1, DUOXA2, DUS1L, DUSP29, DVL2, E2F1, EAF2, EDARADD, EDC3, EDEM3, EDRF1, EEF1G, EEIG1, EEPD1, EFCAB12, EFHD1, EGFR, EHF, EIF3I, EIF4H, EIF5A2, ELF2, ELL2, ELOVL2, ELOVL3, ELOVL7, ELP5, EMC4, EML3, EN2, ENDOD1, ENPP4, ENPP5, EPB41L4B, EPHA4, EPHA5, EPHA6, EPHX2, EPN1, EPN2, EPPIN, EPS8, ERO1B, ERP44, ERRFI1, ETAA1, ETF1, ETV7, EVA1C, EVX2, EYA1, F5, F9, FABP5, FAM110A, FAM135A, FAM13A, FAM167B, FAM174B, FAM221B, FAM229B, FAM25C, FAM25G, FAM3B, FAM9C, FASN, FAXDC2, FBH1, FBXL3, FBXL5, FBXO28, FBXO34, FBXO38, FBXO46, FBXO8, FBXW2, FCAMR, FCN3, FCRL2, FCRL3, FECH, FEM1C, FGD4, FGF7, FGFR1, FGFRL1, FHIT, FHL2, FIGNL1, FILIP1L, FKBP4, FKBP5, FLCN, FLNC, FLVCR2, FMN1, FNIP2, FOLH1, FOXJ1, FOXJ2, FOXN3, FOXO3, FOXP2, FPGT, FTSJ3, FYB2, FZD8, GAA, GABARAP, GADD45G, GADD45GIP1, GAL, GALC, GANC, GARIN6, GAS7, GATM, GBA2, GBF1, GCM1, GCSAM, GDI2, GGPS1, GH2, GHR, GHRH, GHRHR, GID8, GIGYF2, GIT1, GJA10, GJA3, GJB2, GJC3, GLB1L3, GLIPR2, GLRX2, GLYATL1, GNA12, GNLY, GNRH1, GNRHR, GPATCH4, GPER1, GPR137C, GPR146, GPR150, GPR158, GPR173, GPR21, GPR3, GPR65, GPRC5A, GPRC5B, GPT2, GREB1, GRHL2, GRXCR2, GSPT1, GSTA3, GSTA4, GSTK1, GSTO1, GSTO2, GTF2A2, GTF2E2, GTF3C6, GTSF1, H2AZ1, HACD2, HAPLN2, HDAC10, HDAC8, HDGFL1, HDIP1, HEATR9, HECTD4, HERC3, HERC4, HES6, HES7, HEY2, HGD, HIGD2B, HINT1, HINT2, HK3, HLA-A, HMCN1, HMGXB3, HOMER2, HOOK3, HOXD10, HOXD11, HOXD12, HOXD13, HOXD9, HPGDS, HRNR, HS3ST4, HSD17B6, HSPA2, HSPA9, HSPBAP1, HTRA4, HYLS1, IAPP, IFNK, IFT122, IFT56, IFT57, IGF1, IGSF8, IL20RA, IL22RA1, IL40, ILKAP, IMPA2, INO80C, INSYN2B, INTS10, INVS, IP6K3, IPO7, IQCB1, IQCC, IQGAP2, IQGAP3, IRAK1BP1, IRGC, IRGM, ISOC1, ITFG2, ITGA5, ITGAV, ITGB7, ITPR2, ITPRIP, IVD, IVNS1ABP, IYD, JAG1, JPH4, KANK1, KAT6A, KATNBL1, KBTBD11, KCMF1, KCNH1, KCNJ1, KCNJ5, KCNMB2, KCNN2, KCNU1, KDM4B, KDM5A, KDR, KHDRBS2, KIAA0040, KIAA0930, KIF5C, KLF3, KLF9, KLHL20, KLHL29, KLHL31, KLK1, KLK11, KLK12, KLK13, KLK14, KLK15, KLK2, KLK3, KLK4, KNSTRN, KRIT1, KRT10, KRT12, KRT26, KRT27, KRT28, L3MBTL3, LACTB2, LAMA3, LAMB3, LAT2, LCK, LCTL, LDLRAD3, LECT2, LEMD2, LEO1, LGALS3, LGMN, LGR4, LIMCH1, LIMS1, LIN7C, LIX1, LMNB1, LMO7, LOC728743, LONRF1, LPAR3, LRIG3, LRP12, LRP2BP, LRR1, LRRC61, LRRIQ3, LRRK1, LSM11, LTBR, LTN1, LYRM7, LYZL4, MAGEL2, MAGOHB, MAN2A1, MANBAL, MAOB, MAP3K4, MAP3K6, MAP7D1, MAP9, MAPK12, MAPK6, MAPKAP1, MARVELD3, MBD4, MBOAT2, MCCC2, MCPH1, MCTP2, MEAF6, MED24, MED9, MEF2A, MEGF9, MEP1A, MERTK, MESP1, MESP2, METTL4, MFHAS1, MGAT2, MGME1, MGRN1, MICAL2, MKI67, MKLN1, MKRN2, MKRN3, MLN, MLPH, MMAA, MMP28, MMRN1, MN1, MOB3B, MOGAT2, MOV10, MPHOSPH9, MPRIP, MPZL1, MRFAP1, MRPS10, MRPS35, MSH3, MSL1, MSMP, MTA2, MTFP1, MTMR2, MTMR9, MTNAP1, MTNR1A, MTPN, MTRFR, MTURN, MUC20, MX2, MXRA7, MYBPC1, MYLK, MYO1B, MYOM3, MYOT, MYPN, MYRIP, NACA, NADK2, NAMPT, NARS1, NAT1, NAT9, NATD1, NAXE, NBN, NBPF10, NCAPD3, NCKAP1L, NDC80, NDFIP1, NDRG1, NDUFB1, NDUFB4, NDUFC2, NEB, NEBL, NEDD4L, NEFH, NEIL3, NEK10, NEK3, NEK5, NEUROG1, NFIX, NFKBIA, NGF, NHERF1, NHSL1, NIBAN1, NKIRAS1, NKTR, NKX3-1, NME9, NOL10, NPNT, NPR2, NPVF, NR1D1, NR1D2, NR1I2, NR2F2, NREP, NT5DC1, NT5DC3, NTAQ1, NTM, NUDT10, NUDT11, NUDT13, NUDT16L1, NUP210, NUP50, NVL, OGG1, OPN1SW, OPRK1, OR2AE1, OR4Q3, ORC5, OTUD7B, OTULINL, OTX2, P2RY1, P4HA1, PABPC4, PACSIN2, PAG1, PAK1IP1, PANX2, PAPSS1, PAQR9, PARK7, PARM1, PARN, PARP14, PARP15, PARP8, PAXBP1, PBOV1, PBX3, PCF11, PCTP, PDC, PDE11A, PDE7A, PDE7B, PDE9A, PDHA1, PDHX, PDK4, PDS5B, PDZD2, PER1, PER2, PEX10, PF4V1, PFKFB1, PFKFB2, PGLYRP2, PGM2, PHB1, PHF23, PHF8, PHGR1, PHLDB2, PHTF2, PIGY, PIK3AP1, PIK3CG, PITX3, PKD2L2, PLA2G10, PLA2G5, PLAAT3, PLAUR, PLCB4, PLD6, PLEKHA6, PLEKHF2, PLPP5, PLPP6, PM20D1, PMM2, PNKD, PNLIP, PNLIPRP1, PNLIPRP3, PNPO, POLE2, POLG2, POLI, POLR1B, POMC, POU2AF2, POU2AF3, PPFIBP2, PPP1R15B, PPP1R36, PRAG1, PRAME, PRC1, PRDM1, PRDM10, PRDM11, PRDM4, PRELID2, PRICKLE2, PRIM1, PRKAB1, PRKACB, PRKAR2A, PRKCA, PROM1, PRR15L, PRR5, PRRC1, PRSS55, PSMB4, PSMC5, PTGER3, PTGIS, PTK2B, PTPDC1, PTPN1, PTPN13, PTPRO, PTRH2, PTTG2, PUS3, PXMP4, PXYLP1, PYGB, PYM1, QRFP, QRSL1, QTMAN, R3HDM2, RAB21, RAB29, RAB31, RAB37, RAB3B, RAB4A, RAB6B, RAB7A, RABGAP1L, RACK1, RAD23A, RAD54L2, RALGDS, RANBP3L, RAP1A, RAPGEF5, RARRES2, RASAL2, RASAL3, RASD1, RASSF3, RASSF4, RAVER2, RBX1, RD3, REP15, REPIN1, RER1, RERE, RETREG1, RFESD, RFFL, RFX5, RGMB, RGP1, RGS2, RGS3, RGS7BP, RHAG, RHOBTB1, RHOBTB2, RHOU, RNF133, RNF145, RNF148, RNF157, RNF170, RNF19A, RNF2, RNF215, RO60, ROM1, ROR1, RPA3, RPH3AL, RPL15, RPL22L1, RPL36AL, RPLP1, RPS6KB1, RPTN, RSBN1L, RTN1, RTN3, RTN4IP1, RTN4RL2, RTP2, RYR3, SALL3, SAMD12, SC5D, SCAP, SCGB3A2, SCRN1, SDCCAG8, SDF2L1, SDHAF2, SEC14L2, SEC22C, SEL1L, SELENBP1, SELENOO, SELENOP, SERPINE3, SETD7, SETDB2, SFTPB, SGK3, SGPP2, SH3D19, SH3TC2, SHCBP1L, SHMT2, SHPRH, SIX5, SLC13A1, SLC16A14, SLC16A6, SLC17A1, SLC17A9, SLC19A2, SLC1A2, SLC22A1, SLC22A10, SLC22A15, SLC22A25, SLC22A3, SLC25A20, SLC25A33, SLC26A2, SLC26A3, SLC26A4, SLC26A5, SLC2A14, SLC2A3, SLC2A4, SLC35F4, SLC35G5, SLC36A1, SLC36A4, SLC38A1, SLC38A12, SLC38A4, SLC39A10, SLC41A1, SLC43A1, SLC45A3, SLC49A4, SLC4A4, SLC6A11, SLC6A3, SLC71A1, SLC7A9, SLC9A7, SLCO1A2, SLCO1C1, SLITRK3, SMAP1, SMARCD2, SMC3, SMIM15, SMS, SMTNL1, SNCA, SNRNP40, SNRNP48, SNX3, SNX5, SORBS1, SORD, SOX13, SOX4, SPAG8, SPAM1, SPARCL1, SPATA13, SPATA31F1, SPATA6, SPATA6L, SPATA7, SPATA9, SPDEF, SPECC1, SPEG, SPIC, SPINK14, SPINT3, SPMIP2, SPMIP7, SPRYD7, SRC, SRFBP1, SRPK2, SRSF1, SRSF8, SS18L2, SSR3, ST6GALNAC1, ST6GALNAC5, ST7L, STAC3, STARD13, STARD6, STEAP2, STEAP4, STK17A, STK39, STMN4, STON2, STX18, STX1A, SULT1C3, SUSD5, SWT1, SYNJ1, SYTL1, TACC2, TADA3, TAF15, TAFA4, TAMM41, TAPBPL, TARS1, TAS2R40, TASOR2, TAT, TBC1D1, TBC1D14, TBC1D16, TBC1D32, TBC1D4, TBCE, TBCEL, TBX2, TBX3, TBX4, TCHH, TCHHL1, TCIM, TCIRG1, TDRD1, TECTB, TEF, TENT4B, TERB2, TEX2, TEX36, TFPI, TG, TGFBRAP1, TGM3, TGM4, TGS1, THAP5, THG1L, THOC5, THRA, THRAP3, THRSP, THTPA, THUMPD1, THYN1, TICAM2, TIGD4, TIGD6, TIMM10, TLCD4, TLR7, TLR8, TM2D2, TMBIM1, TMC3, TMC6, TMC8, TMEM100, TMEM107, TMEM11, TMEM139, TMEM14C, TMEM186, TMEM201, TMEM216, TMEM222, TMEM234, TMEM268, TMEM42, TMEM60, TMEM68, TMEM87A, TMEM8B, TMPRSS2, TNFAIP3, TNFAIP8, TNFRSF10B, TNFRSF13B, TNFRSF9, TNFSF11, TNNI3K, TOB2, TOM1L2, TP53BP2, TPD52, TPM1, TRABD, TRAF6, TRIM35, TRIM36, TRIM4, TRIM41, TRIM48, TRIM52, TRIP11, TRMT1L, TRMT61A, TRPA1, TRPM7, TRPM8, TSEN15, TSKU, TSLIG2, TSPYL1, TSPYL2, TTC12, TTC24, TTK, TTLL3, TUBD1, TUBE1, TUBGCP6, TUSC3, TUT1, TXLNA, TXNDC16, U2AF2, U2SURP, UAP1, UBA6, UBE2E1, UBE2G1, UBE2L3, UBIAD1, UBXN2B, UCHL5, UCK2, UCP2, UCP3, UGDH, UGT8, UNC5C, UQCC2, URB1, URI1, USP10, USP17L2, USP22, USP7, VAMP1, VAMP2, VCF1, VCPIP1, VDAC1, VEZF1, VIPR1, VMP1, VPS26B, VPS33B, VXN, WASHC3, WDFY2, WDR41, WFDC2, WFDC6, WIPI1, WIZ, WNT2, WNT2B, WNT7B, WWC1, WWC3, WWOX, XKR9, XRN2, YBX2, YDJC, YOD1, YTHDF1, ZBTB1, ZBTB21, ZBTB24, ZBTB25, ZBTB7C, ZBTB8A, ZBTB8B, ZC3H12A, ZC3HAV1, ZCCHC17, ZCCHC2, ZDHHC21, ZDHHC9, ZFYVE16, ZG16, ZHX2, ZMAT3, ZMYND8, ZNF143, ZNF19, ZNF22, ZNF23, ZNF277, ZNF280A, ZNF280B, ZNF341, ZNF385B, ZNF518B, ZNF580, ZNF581, ZNF589, ZNF652, ZNF697, ZNF705D, ZNF706, ZNF740, ZNF775, ZPBP, ZRANB2, ZWINT

Column: crc-21-0139-s02.xlsx-DHT_enriched_genes-gene_name; crc-21-0139-s02.xlsx-DHT_enriched_pathways-Gene_list
Caption: almost all AR-DHT binding sites shared with AR-MeT binding sites (Fig. 1D and E; **Supplementary Dataset S1**)  Supplementary ChIP-seq data analysis  Click here for additional data file
Genes (43): ADAMTSL4, ATP1A1, BCL2L2, CASP2, CLTC, COCH, DGAT2, DUSP5, EFS, FBXL4, GSTK1, IL25, MCL1, MEF2D, MOGAT2, NCAM2, NELFB, NIBAN2, NRARP, NUP210L, OTULIN, OTULINL, PABPN1, PLCE1, PPP1R3E, S1PR1, SLC10A4, SLC22A17, SMYD2, ST8SIA6, STPG3, STXBP1, SWT1, TAS2R40, TMEM139, TOR4A, TPM3, TRMT1L, ZAR1, ZNF304, ZNF543, ZNF547, ZNF548
